Paper: PMC10021109
Source: Rummagene, which extracts columns of genes from supplementary tables. Genes are given as human symbols even where the study used another organism, and not in the table's order.

Column: fimmu-14-1086342.nxml--Gene_markers
Caption: to HCC. Moreover, RAB22A expression in HCC correlated with various immune cell markers ( **Table 3**)  Correlation analysis of RAB22A expression with immune cell biomarkersCorCD8ACD8BCD3DCD3ECD2CD19CD79ACD86CD115 (CSF1R)CCL2CD68IL10INOS (NOS2)IRF5COX2 (PTGS2)CD163VSIG4MS4A4ACD66b (CEACAM8)CD11b (ITGAM)CCR7KIR2DL1KIR2DL3KIR2DL4KIR3DL1KIR3DL2KIR3DL3KIR2DS4HLA-DPB1HLA-DQB1HLA-DRAHLA-DPA1BDCA-1 (CD1C)BDCA-4 (NRP1)CD11c (ITGAX)T-bet (TBX21)STAT4STAT1IFN-g (IFNG)TNF-a (TNF)GATA3STAT6STAT5AIL13BCL6IL21STAT3IL17AFOXP3CCR8STAT5BTGFb (TGFB1)PD-1 (PDCD1)CTLA4LAG3TIM-3 (HAVCR2)GZMB
Genes (9): BCL6, IL13, IL17A, IRF5, KIR2DL1, KIR2DS4, KIR3DL1, KIR3DL3, STAT6
